Paper: PMC3525967
Gene lists read by software from the paper's tables and supplementary files (Rummagene). Names were converted to human gene symbols, whatever the organism studied; row order is not kept.

Column: 1479-7364-5-5-453.pdf-23-Unnamed_5
Genes (12): ATP7B SLC26A4 CRB1 SLC17A3 NLRP14 EXT1 MAMLD1 MFRP HR ABCB4 MYBPC3 PKP2

Column: 1479-7364-5-5-453.pdf-48-EXO1
Genes (11): RET SLCO2B1 SCNN1A ART4 VWF TPH2 HTR3B NTF3 MBL2 SFTPD HRAS

Column: 1479-7364-5-5-453.pdf-65-CXCL16
Genes (9): AKAP10 WRAP53 XYLT2 BRCA1 LDLR STH ZNF624 PER1 HROB

Column: 1479-7364-5-5-453.pdf-81-IFNAR2
Genes (14): SLC5A1 MYO18B AIRE SLC2A2 MUC13 LTF ARSA BCR GRK4 TMPRSS6 CHL1 TLR1 APOBEC3H KNG1

Column: 1479-7364-5-5-453.pdf-99-AKAP9
Genes (13): MCPH1 PSCA NAT1 GALT CLU ADRB3 CER1 SLC26A4 HR PON1 TAS2R16 TAS2R38 EXT1

Column: 1479-7364-5-5-453.pdf-117-MAPK8IP1
Genes (11): CPB2 CYP1A2 MMP8 TNFSF11 STAT6 SLCO2B1 CYP19A1 MMP13 F7 OLR1 LIPC

Column: 1479-7364-5-5-453.pdf-133-BAX
Genes (14): UGT2B7 THPO FCAR IFNAR1 UGT1A1 EGF CCKAR ABCG1 GFPT1 GATA2 PPARG MMP9 PCSK2 KCNJ15

Column: 1479-7364-5-5-453.pdf-151-CHRM2
Genes (10): TNFRSF11B HSPA5 CD40LG ABCA1 HTR2C LPL TGFBR1 PTGS1 FXN TNFSF15

Column: 1479-7364-5-5-453.pdf-152-AKR7A3
Genes (14): ANKK1 CD1E NLRP14 FLG CHIA CNR2 EPHX1 MMP3 CRB1 OR1S1 CSF1 FMO2 MYBPC3 ADRB1

Column: 1479-7364-5-5-453.pdf-153-MFRP
Genes (11): SLC28A1 CYP19A1 PKP2 APEX1 P2RX7 ATP7B FREM2 CPB2 CIITA GLI1 SNX19

Column: 1479-7364-5-5-453.pdf-154-CCL22
Genes (12): CYP1B1 TMC8 HSD17B1 ERCC2 GUCY2D FFAR1 IL12RB1 FCAR TBXA2R GOSR2 ITGA2B SEZ6

Column: 1479-7364-5-5-453.pdf-155-CNGA3
Genes (14): ABCB11 ETNPPL ADH1C MC3R SLC5A1 PPARGC1A COMT FGB TSPO GRK4 UGT1A6 NR3C2 AGXT CYP2D6

Column: 1479-7364-5-5-453.pdf-156-NPY2R
Genes (12): NAT1 ABCB1 LOX SPINK5 ELOVL4 SLC17A1 ALDH5A1 KEL NPSR1 CPA4 CDH12 ADAM7

Column: 1479-7364-5-5-453.pdf-157-ADRA1A
Genes (13): MAP4K5 MS4A2 CTRC EPHX2 NBN GAD2 MAOA SLC1A2 TNFRSF11B SMARCA2 ADIPOR1 NPPB NPTN

Column: 1479-7364-5-5-453.pdf-158-CDC6
Genes (13): PRND TYMS ZFP36 GFPT1 CYP2B6 G6PC2 LIPG CYP2D6 BTC SCG2 SFTPB GRN STK39

Column: 1479-7364-5-5-453.pdf-159-NQO2
Genes (12): VIP PTGDS IRF5 IL6 ANK1 CYP3A4 XPA ABCA1 FCN2 PEX1 IFNGR1 HTR1B

Column: 1479-7364-5-5-453.nxml--Gene
Caption: DFPs were covered by the Denisovan but not the Neanderthal sequence (Table S3 (Table **8**)  PCMs covered by the Denisovan sequence but not the Neanderthal sequenceAKR7A3CNR2CSF1CHIAFLGCD1EFMO2CRB1EPHX1ADRB1NLRP14MYBPC3OR1S1MMP3ANKK1MFRPSNX19PKP2GLI1P2RX7FREM2CPB2ATP7BAPEX1NPCYP19A1SLC28A1CIITACCL22GUCY2DSEZ6HSD17B1ITGA2BGOSR2TMC8TBXA2RIL12RB1isyna1FFAR1ERCC2FCARCYP1B1CNGA3ABCB11IL8RAUGT1A6AGXTMC3RCOMTSLC5A1CYP2D6TSPOGRK4PPARGC1AADH1CAGXT2L1NR3C2FGBNPY2RCDH12LOXSPINK5ALDH5A1SLC17A1ELOVL4NPSR1ABCB1CPA4KELABP1NAT1ADAM7ADRA1AEPHX2NBNTNFRSF11BSMARCA2MAOANPPBCTRCsep15ADIPOR1GAD2SLC1A2MS4A2MAP4K5NPTNCDC6GRNTYMSLIPGZFP36CYP2B6GFPT1SFTPBSTK39G6PC2SCG2PRNDBTCNQO2HTR1BIFNGR1VIPIL6PEX1CYP3A4IRF5ANK1CDKN2BASXPAABCA1FCN2PTGDS
Genes (108): GUCY2D IFNGR1 COMT CYP3A4 SFTPB TYMS ABCB1 ABCB11 HTR1B FLG EPHX2 ERCC2 ZFP36 TNFRSF11B KEL IRF5 NR3C2 ETNPPL HSD17B1 MAOA CTRC ANK1 ALDH5A1 AGXT TSPO CNGA3 NPPB MFRP PKP2 CSF1 AKR7A3 VIP ADH1C ADRA1A MS4A2 GLI1 FMO2 EPHX1 PTGDS CNR2 CCL22 FGB LOX CYP19A1 ELOVL4 CPA4 CHIA FCAR GRN G6PC2 TMC8 NBN IL6 ITGA2B SNX19 NLRP14 LIPG TBXA2R MAP4K5 MC3R BTC CIITA XPA OR1S1 ADAM7 GAD2 STK39 NQO2 CD1E GOSR2 ANKK1 NPTN NAT1 SLC28A1 FREM2 IL12RB1 FCN2 APEX1 SLC1A2 MYBPC3 ABCA1 NPY2R SMARCA2 CYP1B1 CDH12 CYP2D6 ADRB1 MMP3 ATP7B NPSR1 CDC6 FFAR1 GFPT1 SCG2 CPB2 ADIPOR1 SLC5A1 GRK4 P2RX7 UGT1A6 SLC17A1 PEX1 CRB1 PPARGC1A SEZ6 PRND CYP2B6 SPINK5

Column: 1479-7364-5-5-453.nxml--Unnamed_0
Genes (5): TP53BP1 SLC24A5 CAPN3 ENPP1 ADH1B
